Source: Rummagene, which extracts columns of genes from supplementary tables. Genes are given as human symbols even where the study used another organism, and not in the table's order.

Genes (11): DYNLL1, PLEC, TFRC, MDM2, PSMG1, NT5DC3, HMGN1, TRIR, ELF4, BRWD1, SLC6A8
Column: main.nxml--In_the_100_Most_Downregulated_with_STRE1
Caption: the experimental conditions (overexpression of STOX1A or STOX1B ± forskolin treatment), as summarized in **Table1**  Deregulation of STRE1/2 Encompassing Genes (Fold Change)FSTL3CAPN6KRT7HMGN1TNFSF10EGFRTGM2ATG7ITIH5CAV1

Genes (10): ATG7, KRT7, CAV1, ITIH5, HMGN1, FSTL3, TGM2, EGFR, CAPN6, TNFSF10
Column: main.nxml--Unnamed_5

Genes (111): ANXA6, KRT76, KMT2A, EHMT1, DNMT1, TRMT10A, MT1E, ANXA2, CELF4, KRT74, SCGB2A2, SCGB1D2, TRMT11, ERVFRD-1, ERVMER34-1, TRIR, TFRC, NT5DC3, MT1X, MT1A, RACGAP1, TRMT10C, NANOS3, LCMT1, KRT77, KRT78, ANXA13, FSTL3, ANXA9, SCGB1C2, ELF4, SCGB1D4, HMGN1, CGB7, DCPH1, KRT71, SCGB1A1, MT1M, KRT75, NMT1, CARNMT1, FCGBP, ANXA1, MDM2, CKMT1A, MT1G, SPANXA1, TYW2, MT1H, TRMT13, TNFSF10, SCGB3A2, NOS3, DIMT1, PTPMT1, PCMT1, SCGB1D1, TRMT10B, CAV1, ANXA7, KRT7, MT1F, MT1HL1, TGM2, SEMA6A, MT2A, CGB1, SPANXA2, HEMK2, TRMT1, TRMT2A, CAPN6, ATG7, ERVH48-1, SCGB2B2, ANXA10, SLC6A8, CGB8, ANXA4, DYNLL1, EGFR, PRMT1, ITIH5, TRMT112, SCGB3A1, GET1, ANXA11, ERVV-2, BRWD1, ERVW-1, POMT1, ERVV-1, FERMT1, ANXA3, KRT73, GPR146, KRT79, PSMG1, ANXA5, TRMT1L, KRT72, TRDMT1, CGB2, SCGB1C1, HENMT1, ANXA2R, NTMT1, CGA, PLEC, SCGB2A1, ANXA8
Column: mmc2.xlsx-Feuil2-Gene_Symbol
Caption: (Thermofisher). Genes that are studied in this paper are presented as a list in **Table S2**  Table S2. Expression Levels and Statistics of the Genes Analyzed in the Present Study

Genes (57): MT1X, HMGN1, ANXA9, NOS3, TFRC, MT1F, ANXA11, MT1E, CGB7, ANXA3, ANXA8, ANXA5, KRT7, TGM2, ANXA7, CELF4, ERVMER34-1, MT2A, PLEC, ANXA13, PSMG1, ERVH48-1, MT1HL1, CAV1, TNFSF10, EGFR, BRWD1, GET1, GPR146, ANXA1, TRIR, CAPN6, MT1M, SLC6A8, CARNMT1, ATG7, ANXA2, MDM2, MT1G, ANXA6, ANXA4, FSTL3, MT1H, ITIH5, ERVFRD-1, ANXA10, ERVV-2, ERVV-1, DYNLL1, CGB1, ERVW-1, ELF4, CGA, MT1A, CGB2, CGB8, DCPH1
Column: mmc2.xlsx-Feuil1-Unnamed_9
Caption: (Thermofisher). Genes that are studied in this paper are presented as a list in **Table S2**  Table S2. Expression Levels and Statistics of the Genes Analyzed in the Present Study

Paper: PMC7200942
